Paper: PMC8522324
Gene lists read by software from the paper's tables and supplementary files (Rummagene). Names were converted to human gene symbols, whatever the organism studied; row order is not kept.

Column: rbccv-36-04-0492.nxml--Unnamed_2
Caption: LMCLVLVEFMIPADPCIROCSAHSTS
Genes (5): MITF ACSM3 STS SERPINA5 CCL16
